Paper: PMC12744280
Gene lists read by software from the paper's tables and supplementary files (Rummagene). Names were converted to human gene symbols, whatever the organism studied; row order is not kept.

Column: mmc1.docx-0-Gene
Genes (49): AIFM1, ALS2, ATM, ATXN1, ATXN2, ATXN3, ATXN7, CACNA1A, CAV3, CHRNE, CLCN1, COL6A2, COL6A3, CREBBP, DHTKD1, EGR2, EPHB4, FBLN5, FGD4, FXN, GARS1, GDAP1, IQSEC2, KCNC3, KMT2C, LITAF, MED25, MFN2, MORC2, MPZ, NAGLU, NDRG1, NEFL, OPA1, PMP22, POLG, PRX, PYGM, RETREG1, SATB2, SBF1, SBF2, SH3TC2, SPTLC2, TRIO, TRPV4, TTN, TTR, ZFYVE26
